Source: Rummagene, which extracts columns of genes from supplementary tables. Genes are given as human symbols even where the study used another organism, and not in the table's order.

Genes (917): ABHD12, ABHD16A, ABHD6, ABL1, ABR, ACAD10, ACD, ACO2, ACOT7, ACOT9, ACSS2, ACTA2, ACTN4, ACTR5, ACVR2A, ACY1, ADA2, ADPRS, AGO1, AGPAT3, AGTRAP, AIG1, AIMP2, AKAP10, AKAP11, AKT1, ALAS1, ALDH2, ALDH3A2, ALDH3B1, ALDOA, ALG2, ALMS1, ANAPC2, ANK3, ANKRD11, ANKRD12, ANKRD13D, ANKRD36, ANKRD44, ANTKMT, AP2S1, AP3M1, AP4S1, AP5Z1, APBA2, APLP2, APP, AQR, ARAP1, ARF5, ARFIP2, ARHGAP15, ARHGAP27, ARHGDIA, ARHGEF2, ARMC6, ARMCX3, ARNT, ARPC1B, ARPC4, ARRB1, ARRDC1, ASB6, ASCC1, ASL, ATF5, ATG101, ATP11A, ATP23, ATP2C1, ATP6V0C, ATP6V0E1, ATP6V1D, ATP6V1H, ATRN, ATXN10, AVL9, BACC1, BAD, BAG6, BANF1, BANK1, BBS1, BCKDK, BCL11A, BCL2L12, BCOR, BRCC3, BRD10, BRD2, BRWD3, BSCL2, BTF3L4, C1GALT1, C6orf47, CABIN1, CACNA2D3, CADM1, CALML4, CALR, CAMK1, CAMK2G, CAPG, CAPNS1, CARD9, CARM1, CARS2, CBFB, CBR4, CBX6, CC2D1A, CCDC137, CCDC22, CCDC50, CCDC85B, CCDC88A, CCDC88C, CCDC91, CCDC93, CCL4, CCNA2, CCND2, CCND3, CCNI, CCR6, CCZ1B, CD101, CD151, CD1D, CD300A, CD300LF, CD33, CD86, CDC42EP4, CDH22, CDK2AP2, CEBPA, CEBPG, CENPN, CERS6, CFD, CFP, CHAF1A, CHCHD1, CHD2, CHD9, CHN2, CHST11, CHST12, CHST7, CITED2, CIZ1, CLCN5, CLINT1, CLK3, CLTB, CMTR1, CNOT1, CNP, COG5, COL9A2, COMMD4, COMMD5, COMT, COPA, COPS7A, COTL1, CPSF2, CPT1B, CRAT, CRKL, CRTAP, CSF1R, CSK, CSNK1G2, CSPP1, CST3, CTNND1, CTSB, CTSC, CTSH, CTSW, CUEDC2, CWF19L2, CYB561, CYB561D2, CYC1, CYRIA, DAGLB, DBI, DBNDD2, DBT, DCAF15, DCAF5, DCAF8, DCTN1, DCTN2, DENND1A, DFFA, DGKZ, DISC1, DLG3, DLGAP4, DMAC2L, DMTN, DNAJB1, DNAJB11, DNASE1L1, DOK2, DPM3, DPP3, DPP9, DPYSL2, DRAM1, DRAP1, DUS1L, DUSP23, DVL1, EEF1D, EEFSEC, EIF1AD, EIF4B, EIF4EBP3, EIF4G1, ELF4, ELMO2, ELOVL1, EME1, EMILIN2, ENTPD6, EPB41L3, EPHB1, EPS15L1, ERCC1, ERICH1, ERLIN2, ETHE1, EXOC3, EXOSC5, EXT2, FAAP100, FAAP20, FAHD1, FAM110A, FAM193A, FAM20B, FAM3A, FAM50A, FAM53B, FAM78A, FANCL, FBP1, FBXL15, FBXO38, FBXW5, FBXW7, FCN1, FCRLA, FEN1, FES, FEZ2, FIBP, FKBP15, FKBP4, FKBP5, FLAD1, FLNA, FNDC3B, FOXK2, FOXP1, FTL, FUCA1, FUCA2, FXR1, FYB1, FZD2, FZR1, G0S2, G3BP1, GAA, GADD45GIP1, GAK, GALNT2, GATAD2A, GGA1, GGCX, GHDC, GHRL, GIMAP8, GLMP, GLRX, GLRX2, GLS, GLT8D1, GMPPA, GMPS, GNA11, GNA15, GOLGA2, GOLGA3, GON4L, GORASP1, GOSR2, GPBAR1, GPI, GPN2, GPR108, GPR137B, GPS1, GRIPAP1, GRK3, GRN, GSS, GSTA1, GSTP1, GTSE1, GUK1, H2AX, HACL2, HAUS2, HAUS5, HAUS7, HCCS, HDHD5, HDLBP, HELB, HELZ2, HIVEP3, HK2, HLA-A, HMG20B, HNRNPUL1, HP1BP3, HPS1, HRAS, HS6ST1, HSH2D, HSP90B1, HSPH1, IDH1, IDH2, IDH3B, IDH3G, IDI2, IDS, IFI30, IFI35, IFT27, IGFLR1, IGH, IGSF6, IKZF1, IKZF5, IL13RA1, IL18BP, IL1R2, ILK, ILRUN, IMPA2, INAFM1, INO80C, INTS15, INTS5, IQCE, IRAK1, IRF5, IRF7, ITGA5, ITGAL, ITGB1BP1, ITPK1, ITPRIPL2, JADE1, JDP2, KATNB1, KCNAB2, KCNMB4, KCNN4, KIAA0319L, KIAA0513, KIAA0930, KIAA2013, KLF13, KLF4, KLF6, KLHL8, KMT2A, KPNA3, KPNA6, KPNB1, KRR1, KSR1, KXD1, LARP1, LDB1, LEMD2, LILRB1, LILRB2, LIMA1, LIN52, LMAN2, LMF1, LMO2, LMO4, LPAR2, LRMDA, LRRC41, LSM10, LSM3, LSM4, LXN, LY86, LYRM7, MAFG, MAN2B1, MAP2K2, MAP3K11, MAP3K3, MAP4, MAP4K1, MAP4K2, MAP7D1, MARCKSL1, MARVELD1, MBNL2, MBTD1, MCM5, MDH1, MDP1, MEAK7, MED15, MED16, METTL14, METTL21A, MFHAS1, MFNG, MGAT1, MGAT4B, MGST2, MICAL1, MICOS13, MIEF1, MIF4GD, MKS1, MLEC, MOB3B, MOB3C, MRPL19, MRPL34, MRPL37, MRPL4, MRPL41, MRPL50, MRPL55, MRPS10, MRTO4, MS4A14, MT1X, MT2A, MTHFSD, MTMR9, MTR, MUS81, MXD4, MYD88, MYO1F, N4BP1, NAA60, NAAA, NAGA, NAGK, NAGPA, NANP, NANS, NAPA, NAT9, NBN, NCOA3, NCOR2, NDUFA6, NDUFAF4, NDUFS1, NDUFS4, NDUFS7, NDUFS8, NDUFV3, NEK6, NELFB, NF2, NFKB2, NFXL1, NHSL2, NINJ1, NIPAL3, NKIRAS2, NME6, NMRAL1, NOD2, NPC1, NPEPPS, NR1H2, NRROS, NSD1, NSFL1C, NUB1, NUDC, NUDT16, NUFIP1, NUP62, NUP93, OAS1, OAS2, OASL, OPA1, ORAI1, OTULINL, PABIR1, PACS2, PAF1, PANK2, PANK4, PAOX, PAQR7, PARP10, PARP12, PARP2, PATZ1, PCCB, PCDH9, PCGF1, PCGF5, PCK2, PDCD4, PDE4A, PDE6D, PDHA1, PDIA6, PDS5B, PEF1, PEMT, PEX6, PFKFB4, PHACTR1, PHC2, PHRF1, PI4KB, PIAS2, PID1, PIGV, PIK3R5, PIM1, PIN1, PIP4K2C, PKN1, PLA2G15, PLAUR, PLEKHO2, PLPP5, PLXNB2, PMF1, PNISR, PNKP, PNN, POLR3E, PON2, POU2F2, PPIA, PPIF, PPM1G, PPM1K, PPM1M, PPP1R12C, PPP1R18, PPP2R5B, PPP6R2, PPP6R3, PRAM1, PRELID1, PREP, PRIM2, PRKCSH, PRKD2, PRKX, PRPF31, PRR5, PRRC2A, PRRC2B, PRRC2C, PSAT1, PSIP1, PSMB8, PSMG4, PTBP1, PTCH1, PTGR3, PTK2, PTP4A3, PTPA, PTPN6, PURA, PWWP2B, PYCARD, QRSL1, R3HCC1, RAB2A, RAB33A, RAB34, RAB4B, RABEP1, RABGGTA, RABL6, RAD17, RALGPS2, RALY, RARA, RASSF4, RBBP6, RBBP9, RBCK1, RBL1, RBM15B, RBM26, RBM48, RBM6, RCN1, REL, RELB, REPS2, REX1BD, RFNG, RFTN1, RGS3, RHOC, RHOG, RICTOR, RIF1, RILPL2, RIN2, RIN3, RIPK2, RNASE4, RNF135, RNF145, RNF213, RNF31, RNF38, RNF41, RNGTT, RNH1, RNPEPL1, RPL27A, RPP25L, RPUSD3, RRAS, RRBP1, RRM2, RSPH10B2, RSRP1, RTN1, RUBCN, RUSC1, RUSF1, RUVBL2, SAFB2, SAP30, SAP30L, SAR1B, SART1, SAT2, SBF1, SCAF11, SCAMP2, SCAMP3, SCAND1, SCML4, SCO2, SCYL1, SDC4, SDF4, SEC13, SEC61A1, SEC62, SEMA4D, SERAC1, SERPINA1, SERPINF1, SERTAD1, SETD5, SETX, SF3A2, SFXN3, SH2D3C, SH3BP2, SH3TC1, SHARPIN, SHC1, SHFL, SHISA5, SHMT2, SHTN1, SIGMAR1, SLAMF8, SLBP, SLC16A5, SLC24A4, SLC25A16, SLC25A43, SLC27A3, SLC35D4, SLC38A12, SLC39A11, SLC39A4, SLC39A7, SLC40A1, SLC43A3, SLC48A1, SLC4A1AP, SLC4A2, SLC61A1, SLC67A1, SLC6A6, SLC75A1, SLC7A6OS, SLC7A7, SLC8A1, SLMAP, SMAD7, SMARCA4, SMARCC2, SMARCD2, SMARCD3, SMCHD1, SMG5, SND1, SNRPA, SNRPB, SOCS1, SOCS7, SORD, SP1, SP110, SPATA2L, SPEN, SPMIP4, SPNS1, SPTAN1, SPTBN1, SQSTM1, SRD5A1, SRD5A3, SRM, SRPK1, SSNA1, SSTR2, ST3GAL1, STAB1, STK26, STUB1, STX10, STX16, STXBP2, SUB1, SUGP1, SYNE3, TAF10, TAF15, TAF5, TAGAP, TAGLN, TAP1, TAPBPL, TASOR2, TAX1BP3, TBCB, TBL3, TCP1, TECPR1, TENT5A, TFE3, TFEB, TGFB1, TGFBR2, TGOLN2, THAP6, THBS3, THOC2, THOC6, TIMM13, TIMM23, TIMM50, TK2, TM2D2, TM7SF3, TMEM115, TMEM154, TMEM164, TMEM200B, TMEM245, TMEM250, TMEM268, TMEM39B, TMEM59, TMOD1, TMT1A, TMUB2, TNFAIP1, TNFRSF10D, TNFSF10, TNFSF13, TNK2, TOR2A, TPI1, TPST2, TRA, TRAF3, TRAF3IP3, TRAPPC1, TRAPPC12, TRAPPC13, TRD, TRERF1, TREX1, TRIM11, TRIM14, TRIM26, TRIM28, TRIM33, TRIM62, TRIP6, TRPC4AP, TSC2, TSPAN4, TSPOAP1, TSR3, TTC7A, TTLL12, TTPAL, TUBA1B, TUBG1, TUFM, TWF2, TXLNA, TXN, TYK2, TYMP, TYMS, TYROBP, TYW3, U2AF2, UBA7, UBALD2, UBE2S, UBE3B, UBXN11, UCKL1, UEVLD, UNC45A, UNC5B, UNC93B1, UPF1, UQCRB, UQCRC1, USP16, USP19, VGLL4, VMP1, VPS11, VPS18, VRK2, VSIR, VTI1A, WDR12, WDR36, WDR48, WDR5, WDSUB1, WSB2, WWP2, XAF1, XPNPEP1, XPO6, XTBD1, YBX1, YBX3, YEATS2, YIF1A, YIF1B, YIPF3, YPEL1, YWHAE, YWHAG, ZBTB16, ZBTB17, ZBTB45, ZBTB7A, ZFYVE21, ZGPAT, ZMAT5, ZMIZ1, ZNF207, ZNF318, ZNF362, ZNF37A, ZNF444, ZNF496, ZNF510, ZNF511, ZNF526, ZNF567, ZNF585A, ZNF587, ZNF665, ZNF681, ZNF701, ZNF785, ZNRF1
Column: tp201112x1.xls-P-Value-Gene_Symbol
Caption: Click here for additional data file

Genes (931): ABCF1, ABHD12, ABHD6, ABI3, ABL1, ABR, ACAD10, ACD, ACIN1, ACO2, ACOT7, ACSS2, ACTMAP, ACTN4, ACVR2A, ACY1, ADA2, ADPRS, ADRB2, AFTPH, AGPAT3, AGTRAP, AIG1, AIMP2, AKAP11, AKAP8L, AKNA, ALAS1, ALDH3A2, ALDH3B1, ALDOA, ALG2, ALMS1, ANAPC16, ANAPC2, ANKRD11, ANKRD12, ANKRD13D, ANKRD44, ANKRD49, ANTKMT, AP1S2, AP2S1, AP3M1, AP4S1, AP5Z1, APLP2, APP, AQR, ARAP1, ARF5, ARFIP2, ARHGAP27, ARHGDIA, ARHGEF2, ARMC6, ARMCX3, ARNT, ARPC1B, ARRB1, ARRDC1, ARRDC2, ARSD, ASB6, ASL, ATF3, ATF5, ATG101, ATG12, ATP11A, ATP23, ATP2B1, ATP2C1, ATP5F1C, ATP6V0E1, ATP6V1D, ATP6V1H, ATRN, ATXN10, ATXN3, AVL9, BACC1, BAHCC1, BANF1, BBS1, BCKDK, BCL2L12, BCOR, BLOC1S3, BRAT1, BRCC3, BRD10, BRD2, BRWD3, BSCL2, BTF3L4, C19orf25, C1GALT1, C1orf35, C5orf22, C6orf47, C8orf82, CABIN1, CADM1, CALML4, CALU, CAMK1, CAMK2G, CAMTA2, CAPG, CAPNS1, CARD9, CARS2, CBR4, CBX5, CBX6, CC2D1A, CCDC137, CCDC186, CCDC22, CCDC85B, CCDC88A, CCDC88C, CCDC91, CCDC93, CCNA2, CCND2, CCND3, CCNI, CCR9, CCZ1B, CD1D, CD244, CD33, CD6, CD86, CDC42EP4, CDC5L, CDK2AP2, CDK8, CDKL3, CEBPG, CENPN, CENPP, CERS6, CHAF1A, CHCHD1, CHD2, CHMP5, CHN2, CHST11, CHST7, CITED2, CIZ1, CLCN5, CLINT1, CLPP, CLPTM1, CLTA, CLTB, CMTM4, CMTM6, CMTR1, CNOT1, CNP, COA1, COG5, COL9A2, COMMD5, COMT, COPA, COPS7A, COQ2, COTL1, COX8A, CPAMD8, CPSF2, CRKL, CSF1R, CSK, CSNK1G2, CSPP1, CST3, CTNND1, CTSH, CTSW, CUEDC2, CWF19L2, CYB561, CYB561D2, CYC1, DAGLB, DAXX, DBI, DBNDD2, DBT, DCAF15, DCAF5, DCTN1, DCTN2, DDX49, DDX51, DDX52, DDX55, DENND1A, DFFA, DGKZ, DISC1, DLG3, DLGAP4, DMAC2L, DNAJB1, DNAJB11, DNAJC1, DNASE1L1, DOK2, DPH6, DPM3, DPP3, DPP9, DPYSL2, DRAP1, DUS1L, DUSP23, DVL1, EDC3, EEF1D, EEFSEC, EHMT1, EIF1AD, EIF1B, EIF4B, EIF4G1, ELF2, ELF4, ELMO2, ELOVL1, EME1, EMILIN2, EMSY, ENTPD6, EPB41L3, EPS15L1, ERC1, ERCC1, ERLIN2, ETHE1, EXOC3, EXOC7, EXOSC5, EXT2, FAAP100, FAAP20, FAIM, FAM110A, FAM20B, FAM3A, FAM50A, FAM53B, FAM78A, FANCF, FANCL, FAS, FBXL15, FBXO38, FBXW12, FBXW5, FBXW7, FCHO1, FEM1A, FEN1, FEZ2, FHOD1, FIBP, FKBP15, FKBP4, FKBP5, FLAD1, FLNA, FNDC3B, FOXK2, FOXP1, FUCA1, FUCA2, FUT8, FXR1, FYB1, FZD2, FZR1, G3BP1, GADD45GIP1, GAK, GALM, GALNT2, GAPDH, GGCX, GHDC, GHRL, GKAP1, GLRX, GLRX2, GLS, GLT8D1, GMPPA, GMPS, GNA11, GNA15, GNPTG, GOLGA2, GOLGA3, GON4L, GORASP1, GOSR2, GP1BA, GPBAR1, GPI, GPN2, GPR108, GPR137, GRIPAP1, GSS, GSTA1, GSTP1, GTPBP1, GTSE1, GUK1, H2AX, HACL2, HAUS2, HAUS5, HAUS7, HCCS, HCST, HDHD5, HDLBP, HELB, HELZ2, HIVEP3, HMOX2, HNRNPAB, HNRNPLL, HNRNPUL1, HPS1, HRAS, HS6ST1, HSP90B1, HSPH1, HTRA2, IDH1, IDH2, IDH3B, IDH3G, IDI2, IDS, IFFO1, IFI35, IFIH1, IFT27, IKZF1, IKZF5, IL13RA1, IL18BP, IL4R, ILK, ILRUN, IMPA2, INAFM1, INO80C, INPPL1, INTS11, INTS5, IQCE, IRAK1, IRF7, IRGQ, ITGAL, ITPK1, ITPR2, ITPRIPL2, JDP2, KATNB1, KCNAB2, KCNN4, KDM1A, KEAP1, KIAA0319L, KIAA0930, KLF13, KLF6, KLHL20, KLHL8, KMT2A, KPNA3, KPNA6, KPNB1, KRR1, KSR1, KXD1, L3MBTL1, LARP1, LDB1, LEMD2, LILRB1, LIMA1, LIMD1, LIN37, LIN52, LMAN2, LMF1, LMO2, LMO4, LPAR2, LPP, LRFN3, LRMDA, LRRC41, LSM10, LSM3, LSM4, LXN, LYPLAL1, LYRM7, MACF1, MAD2L1, MAFG, MAN1B1, MAN2B1, MAP2K2, MAP2K7, MAP3K11, MAP3K3, MAP4K1, MAP4K2, MAP7D1, MARVELD1, MBD5, MBNL2, MBTD1, MCM5, MDH1, MDP1, MEAK7, MED15, MED16, MED22, MEF2A, METTL14, MFNG, MGAT1, MGAT4B, MICAL1, MIER1, MIF4GD, MIS18BP1, MKS1, MLEC, MLYCD, MMUT, MOB3C, MRPL19, MRPL34, MRPL37, MRPL4, MRPL47, MRPL50, MRPL55, MRPS10, MRPS22, MRTO4, MS4A14, MT1X, MT2A, MTHFSD, MTMR12, MTR, MTX2, MUS81, MXD4, N4BP1, NADSYN1, NAGA, NAGK, NAGPA, NANP, NANS, NAT9, NBN, NCDN, NCOA3, NCOR2, NDUFA5, NDUFA6, NDUFAF4, NDUFS1, NDUFS4, NDUFS7, NDUFS8, NEK8, NELFB, NF2, NFKB2, NIPAL3, NKIRAS2, NME6, NPC1, NPEPPS, NRF1, NRROS, NSD1, NSMCE2, NSMF, NSUN4, NUB1, NUDC, NUDT16, NUFIP1, NUP62, NUP93, NUSAP1, OAS2, OCIAD1, OGDH, OTULINL, PABIR1, PACS2, PAF1, PANK2, PANK4, PAOX, PAQR7, PARP10, PARP12, PARP2, PARVG, PATZ1, PCCB, PCGF1, PCGF5, PCK2, PDCD4, PDE3B, PDE4A, PDE6D, PDHA1, PDIA6, PDS5B, PDSS2, PEMT, PEX6, PHACTR1, PHRF1, PI4KB, PIAS2, PIGV, PIN1, PIP4K2C, PKN1, PLA2G15, PLAGL2, PLCB2, PLEKHJ1, PLEKHM3, PLEKHO2, PLXNB2, PNKP, PNN, POLR2K, PON2, POU2F2, PPIA, PPM1G, PPM1K, PPM1M, PPP1R12C, PPP1R8, PPP1R9B, PPP2R5C, PPP6R2, PPP6R3, PRAM1, PREB, PRELID1, PREP, PRIM2, PRKCSH, PRKD2, PRPF31, PRPF40A, PRR11, PRRC2A, PRRC2B, PRRC2C, PSAT1, PSIP1, PSMB8, PSMG4, PTBP1, PTEN, PTGR3, PTK2, PTP4A3, PTPA, PTPN6, PURA, PWWP2B, PYCARD, QRSL1, R3HCC1, RAB2A, RAB4B, RABEP1, RABGGTA, RABL6, RAD17, RALGPS2, RAP1GDS1, RARA, RASSF4, RBBP6, RBBP9, RBCK1, RBL1, RBM10, RBM15B, RBM26, RBM48, RCN1, REL, REPS2, REX1BD, RFNG, RFTN1, RICTOR, RIF1, RIN3, RIOK3, RIPK2, RNF145, RNF213, RNF31, RNF38, RNF41, RNGTT, RNH1, RNPEPL1, RPL27A, RPP25L, RPUSD3, RRAS, RRBP1, RRM2, RRP8, RSBN1, RSPH10B2, RTN1, RUBCN, RUSF1, RUVBL2, SAFB2, SAP30, SAP30L, SAR1B, SARM1, SART1, SASH3, SAT2, SBF1, SBNO1, SCAMP1, SCAMP2, SCAND1, SCO1, SCYL1, SDC4, SEC13, SEC24D, SEC61A1, SEC62, SEMA4D, SERAC1, SERPINF1, SETD5, SETDB2, SETX, SF3A2, SF3B3, SFXN3, SH2D3C, SH3BP2, SH3TC1, SHC1, SHFL, SHISA5, SHMT2, SHTN1, SIGLEC1, SIGMAR1, SLAMF8, SLC16A7, SLC25A16, SLC25A43, SLC25A45, SLC27A3, SLC33A1, SLC35B2, SLC35D4, SLC35E1, SLC38A10, SLC38A12, SLC39A11, SLC39A4, SLC39A7, SLC40A1, SLC43A3, SLC4A1AP, SLC4A2, SLC61A1, SLC66A1, SLC75A1, SLC8A1, SLMAP, SMAD7, SMARCA4, SMARCC2, SMARCD2, SMARCD3, SMCHD1, SMG5, SMPD4, SND1, SNRNP48, SNRNP70, SNRPA, SNRPB, SNRPN, SNTB1, SOCS1, SOCS5, SOCS7, SP1, SP110, SPATA2L, SPMIP4, SPNS1, SPRING1, SPTAN1, SPTBN1, SRD5A1, SRGAP2, SRGAP2C, SRM, SSBP1, SSNA1, SSTR2, ST3GAL1, STIP1, STUB1, STX16, STX4, SUB1, SUGP1, SUGT1, SUPT6H, SYNE3, TAF15, TAF5, TAF8, TAGAP, TAP1, TASOR2, TAX1BP3, TBC1D5, TBCB, TBL3, TCP1, TECPR1, TECR, TENT5A, TFE3, TFEB, TFEC, TGFB1, TGFBR2, TGOLN2, THAP6, THBS3, THOC2, THOC6, TICAM1, TIMM50, TK2, TM2D2, TM7SF3, TMED8, TMEM115, TMEM129, TMEM150A, TMEM200B, TMEM245, TMEM250, TMEM268, TMEM39B, TMEM59, TMOD1, TMT1A, TNF, TNFAIP1, TNFRSF10D, TNFSF10, TNFSF13, TNIP2, TNK2, TOMM40, TOR1A, TOR2A, TPI1, TPK1, TPM3, TRAF3, TRAF3IP3, TRAPPC1, TRAPPC13, TRD, TRERF1, TREX1, TRIM11, TRIM14, TRIM26, TRIM28, TRIM33, TRIM56, TRIM62, TRIP6, TSC2, TSPAN31, TSPOAP1, TSR3, TTC7A, TTLL12, TUBG1, TUFM, TWF2, TXLNA, TXN, TYK2, TYMP, TYMS, TYW3, U2AF2, UACA, UBA7, UBALD2, UBAP2L, UBASH3B, UBE2E1, UBE2S, UBXN11, UBXN2A, UCKL1, UEVLD, UNC45A, UNC93B1, UNK, UQCRB, UQCRC1, USP19, USP34, USP42, VAMP5, VGLL4, VKORC1, VPS11, VPS18, VPS26B, VPS8, VRK2, VSIR, VTI1A, WASF2, WBP4, WDR12, WDR36, WDR48, WDR5, WDSUB1, WSB2, WWP2, XAF1, XRN1, XTBD1, YBX3, YIF1A, YPEL1, YWHAG, ZBP1, ZBTB16, ZBTB17, ZBTB45, ZBTB7A, ZC3H10, ZC3H12A, ZC3H18, ZC3H3, ZDHHC20, ZFX, ZFYVE19, ZFYVE21, ZGPAT, ZMAT5, ZNF160, ZNF213, ZNF316, ZNF318, ZNF362, ZNF37A, ZNF444, ZNF496, ZNF510, ZNF511, ZNF526, ZNF567, ZNF585A, ZNF587, ZNF652, ZNF665, ZNF681, ZNF701, ZNF785, ZNHIT6, ZNRF1, ZUP1
Column: tp201112x3.xls-EffectSize-Gene_Symbol
Caption: Click here for additional data file

Genes (25): CCNI, CLTB, DRAP1, GORASP1, GPR108, GUK1, HELZ2, HRAS, IFI35, IRF7, ITPK1, PARP10, PNKP, PPP1R12C, RBCK1, RNF38, RRAS, SH3BP2, SHFL, TNFSF10, TRAPPC1, TREX1, TYMP, UBE2S, UNC93B1
Column: tp201112a.nxml--Gene_symbol
Caption: The validation results are shown in **Table 3**  Validation of microarray findings using GeXP or qPCRIRF7PRIC285C19orf66IFI35CCN1DRAP1CLTBITPK1TREX1GPR108FLJ32255UNC93B1TNFSF10PPP1R12CSH3BP2GUK1HRASRNF38TRAPPC1

Genes (18): CCN1, CLTB, DRAP1, GPR108, GUK1, HELZ2, HRAS, IFI35, IRF7, ITPK1, PPP1R12C, RNF38, SH3BP2, SHFL, TNFSF10, TRAPPC1, TREX1, UNC93B1
Column: tp201112a.nxml--Gene

Genes (877): ABCB10, ABHD2, ACOT7, ACSL3, ACTN4, ACTR6, ACVR2A, ADAMTSL4, ADRB2, AFTPH, AGFG1, AGL, AGPS, AGTRAP, AIG1, AIMP2, AK1, AKAP10, AKAP11, ALDH3A2, ALG2, ALKBH7, ALPL, ANAPC2, ANAPC5, ANK1, ANKRD10, ANKRD11, ANKRD12, ANKRD13C, ANKRD13D, ANKRD22, ANKRD36, ANKRD44, ANKRD49, ANKRD9, ANP32E, AP1S2, AP5Z1, APBB1IP, APLP2, APOBR, ARAP1, ARG1, ARGLU1, ARHGAP27, ARHGDIA, ARHGEF1, ARHGEF7, ARID1A, ARMC6, ARMCX3, ARNT, ARRDC1, ASB7, ASCC2, ASL, ASXL1, ATF3, ATG12, ATP11A, ATP11B, ATP23, ATP2C1, ATP5F1C, ATP5F1D, ATP5MJ, ATP5PF, ATP6V0C, ATP6V0E1, ATP6V1H, ATRN, ATXN7, AVL9, BACH1, BAG6, BANF1, BANK1, BATF2, BCL2A1, BCL2L1, BCOR, BLK, BLTP2, BLTP3B, BLVRB, BOD1L1, BPGM, BRCC3, BRD10, BSCL2, BTF3L4, C1GALT1, C5orf24, CA1, CABIN1, CACNA2D3, CADM1, CALHM6, CALML4, CAMK1, CAMKK2, CAPG, CAPNS1, CARD9, CARM1, CASP5, CBL, CBR4, CBX5, CBX6, CC2D1A, CCDC137, CCDC14, CCDC186, CCDC50, CCDC85B, CCDC88A, CCDC91, CCDC93, CCND2, CCND3, CCNI, CCNT2, CCR1, CCR6, CCZ1B, CD101, CD160, CD163, CD1D, CD274, CD33, CD44, CD52, CD6, CD86, CDC27, CDC42EP4, CDK17, CDK2AP2, CDKN1C, CEBPG, CEBPZ, CEP19, CEP57, CERS6, CFD, CFP, CHD2, CHI3L1, CHML, CHMP4B, CHMP5, CHN2, CHST7, CIMAP1B, CIZ1, CLC, CLEC2B, CLEC4E, CLIC3, CLK4, CLPTM1, CLTB, CLU, CMC1, CMC2, CMPK2, CMTM6, CMTR1, CNOT3, COL6A2, COL9A2, COMMD6, COMMD8, COMT, COPA, COPS2, COQ2, COX16, COX7B, COX7C, COXFA4, CPEB4, CR1, CRAT, CREBL2, CRKL, CST3, CSTA, CTNNAL1, CTNNB1, CTNND1, CTSB, CTSH, CTSW, CWC27, CWF19L2, CYP1B1, DBI, DBNDD2, DCAF15, DCTN1, DDX42, DDX6, DDX60, DDX60L, DEFA4, DENND1B, DGKZ, DHX34, DLGAP4, DMAC2L, DMTN, DMXL1, DNAJA1, DNAJB2, DOCK4, DPH3, DPM2, DPM3, DPYSL2, DRAP1, DUS1L, DYNLT1, EBF1, EDEM3, EEF1D, EHBP1L1, EIF4B, EIF4G1, EIF5A, ELL2, EME1, EPB41L3, EPHB1, ERGIC2, ERH, ESCO1, EVI2A, FAAP20, FAHD1, FAM110A, FAM241A, FAM50A, FAM53B, FAM76B, FAM78A, FANCL, FAR2, FAS, FAXDC2, FBN2, FBXL15, FBXO38, FBXO6, FCER1A, FCHO1, FCRLA, FECH, FES, FKBP5, FKBP8, FLNA, FNDC3A, FNIP2, FUBP1, FUCA1, FXR1, FYB1, FZD2, FZR1, G0S2, GADD45GIP1, GBGT1, GBP4, GBP5, GFPT1, GFUS, GGCX, GHDC, GHRL, GLRX, GLS, GNA11, GNA13, GNG10, GORASP1, GPBAR1, GPBP1, GPR108, GPR137B, GPR146, GPR34, GPSM3, GRINA, GSKIP, GSTP1, GTF2H5, GUK1, GYPA, GYPB, H2AX, H4C3, HAT1, HAUS1, HAUS6, HAUS7, HBM, HEATR5A, HELZ2, HEMGN, HERC1, HERC5, HIVEP3, HK2, HLX, HMG20B, HNMT, HRAS, HSF2, HSP90AA1, HSPA13, HSPH1, IDS, IFI35, IFI44, IFI44L, IFI6, IFIH1, IFIT1, IFIT2, IFIT3, IGF2BP2, IGH, IGSF6, IKZF1, IL13RA1, IL1B, IL1R2, IL4R, IL6R, ILRUN, IMPA2, INAFM1, INO80C, IQCE, IRAG1, IRAK3, IRF5, IRF7, ISG15, ITCH, ITGA2B, ITGA5, ITGB1BP1, ITPK1, ITPRIPL2, JADE1, JDP2, KATNBL1, KBTBD2, KCNJ2, KCNN4, KCTD12, KCTD9, KDM6B, KDSR, KIAA0319L, KIDINS220, KLF1, KLF13, KLHL7, KLHL8, KLRF1, KMT2A, KMT2C, KRR1, LAMTOR3, LARP1, LCN2, LDB1, LEMD2, LILRB1, LILRB4, LIMA1, LMBRD1, LMF1, LMO2, LPAR2, LPAR6, LPCAT2, LRMDA, LSM3, LTBP3, LTN1, LXN, LY6E, LYPLAL1, MAF1, MAN2B1, MANEA, MAP2K2, MAP3K11, MAP3K2, MAP3K3, MAP4K1, MAP7D1, MARCKSL1, MBNL2, MBNL3, MBTD1, MCOLN1, MDH1, MDM2, MDM4, MDP1, MED15, MED16, MED21, METTL14, METTL18, METTL21A, MFHAS1, MGAT4B, MIA2, MIB1, MIER1, MIS18BP1, MMP25, MOB1B, MOB4, MRPL3, MRPL4, MRPL47, MRPL50, MRPS10, MRPS22, MRPS23, MS4A1, MS4A14, MS4A6A, MT2A, MTHFD2, MTMR1, MTR, MTX2, MX1, MYO1G, NAPA, NASP, NAT1, NBN, NCOA2, NCOR2, NDUFA5, NDUFAF4, NDUFB3, NDUFS1, NDUFS4, NDUFS8, NELFB, NFAT5, NFATC3, NFKB2, NFXL1, NINJ1, NOD2, NPEPPS, NPRL3, NR1H2, NRROS, NUCB1, NUDT16, NUDT21, NUDT4, OAS1, OAS2, OAS3, OASL, OGDH, OLIG1, OPA1, OR2W3, ORAI1, ORMDL1, OSBPL8, OSCAR, OXR1, P2RY14, PABIR2, PACS2, PAFAH1B1, PANK2, PAQR7, PARP10, PARP12, PARP8, PCDH9, PCGF1, PCGF5, PCMTD1, PDCD10, PDCD4, PDHA1, PDLIM7, PDS5B, PDZK1IP1, PELI1, PEX6, PFDN5, PFKFB4, PGGT1B, PHACTR1, PHC2, PI3, PIAS1, PID1, PIN1, PKN1, PLAGL1, PLAUR, PLD3, PLEKHF2, PLXNB2, PMS1, PNKP, PNN, PNPLA2, POLDIP3, POLR2K, POU2F2, PPM1K, PPM1M, PPP1R12C, PPP1R9B, PPP2R5B, PPP4R2, PPP6R3, PRAM1, PRF1, PRIM2, PRIMPOL, PRKACB, PRKCSH, PRKD2, PRMT2IP, PRPF38B, PRPF40A, PRR5, PRRC2A, PRRC2B, PRRC2C, PRSS33, PSAT1, PSMA4, PSMC6, PSMF1, PSMG4, PSPC1, PSTPIP2, PTCH1, PTEN, PTP4A3, PTPN6, PTPRC, PURA, PWWP2A, PYCARD, QKI, QRSL1, RAB11A, RAB18, RAB2A, RAB35, RABEP1, RAD17, RAD23A, RAP2A, RAPGEF2, RARA, RASSF4, RBAK, RBBP6, RBCK1, RBL2, RBM26, RBM38, RBM48, RBM6, RCBTB2, RECQL, REL, REPS2, REX1BD, RGS18, RHOB, RHOC, RHOQ, RHOT1, RICTOR, RIF1, RIGI, RIN2, RIN3, RIPK2, RLIG1, RNASE2, RNASE4, RNF123, RNF145, RNF19B, RNF213, RNF24, RNF31, RNF38, RNH1, RORA, RPL17, RPL23, RPL27A, RPL31, RPL34, RPL36A, RPL7, RPS17, RPS27L, RPS3A, RPS6KB1, RPS7, RPUSD3, RRAS, RRBP1, RRM2, RSAD2, RSL24D1, RSPH10B2, RTN1, RTP4, RUSF1, RWDD1, RXRA, RYBP, S100P, S1PR3, SAMD8, SAMD9, SAP30, SAP30L, SAR1B, SART1, SBF1, SCAMP1, SCD5, SCLT1, SCO2, SCYL1, SCYL2, SEC23IP, SEC24D, SEC62, SELENBP1, SELENOO, SEMA4D, SERPINF1, SERPING1, SETD5, SF1, SF3A2, SGMS2, SH2D3C, SH3BP2, SH3GLB2, SH3TC1, SHARPIN, SHFL, SHPRH, SHTN1, SIAH2, SIGMAR1, SIRPB1, SLAMF8, SLC16A3, SLC24A4, SLC25A39, SLC25A43, SLC27A3, SLC2A3, SLC33A1, SLC35A1, SLC35A3, SLC35D4, SLC35F5, SLC38A5, SLC39A4, SLC48A1, SLC4A1, SLC4A1AP, SLC52A2, SLC6A6, SLC6A8, SLC75A1, SLC8A1, SLFN13, SLFN5, SLMAP, SLPI, SMAD7, SMARCA4, SMARCD3, SMCHD1, SMIM15, SNRNP48, SNRPA, SNRPD1, SNRPG, SNTB1, SNX13, SOCS1, SOCS7, SOD2, SORD, SP1, SPNS1, SPON2, SPTAN1, SPTBN1, SRD5A3, SRGAP2C, SRGN, SRPK1, SRSF11, SRSF4, SSBP1, SSTR2, ST3GAL1, ST6GALNAC4, ST8SIA4, STAB1, STAM2, STK17B, STK24, STK26, STRN4, STX16, STXBP2, STYX, SUB1, SVIP, SYNE2, SYNJ2BP, SYTL3, TAF10, TAF5, TAGAP, TAGLN, TAP1, TASOR2, TAX1BP1, TCIRG1, TENT5A, TESC, TET2, TFEB, TFEC, TGFB1, TGFBR2, THAP6, THBD, THOC2, THOC6, TIMM17A, TLE4, TM9SF3, TMCC3, TMEM126A, TMEM126B, TMEM154, TMEM176B, TMEM200B, TMEM209, TMEM259, TMEM268, TMEM39B, TMEM59, TMEM86B, TMX3, TNFAIP6, TNFRSF10D, TNFSF10, TNFSF13, TNK2, TNRC6B, TNS1, TOGARAM1, TOLLIP, TOP1, TPK1, TRA, TRAF3IP3, TRAPPC1, TRAPPC13, TRD, TRERF1, TREX1, TRIM14, TRIM28, TRIM58, TRIP6, TSC2, TSNAX, TSPOAP1, TSR3, TUBG1, TXN, TYMP, TYMS, TYW3, UBE2E1, UBE2M, UBE2O, UBE2S, UBL7, UBR2, UBXN11, UBXN6, UCKL1, UEVLD, UNC93B1, UQCRB, UQCRC1, UQCRQ, USP16, USP9X, VAMP5, VARS1, VMP1, VPS54, VPS8, VRK2, VSIR, VTI1A, WDR36, WDSUB1, WNK1, WSB1, WSB2, XAF1, XRN1, XTBD1, YBX1, YBX3, YOD1, YPEL1, YTHDC2, ZBP1, ZBTB16, ZBTB7A, ZC3H11A, ZCCHC10, ZER1, ZFR, ZFYVE21, ZNF140, ZNF195, ZNF267, ZNF318, ZNF496, ZNF567, ZNF587, ZNF638, ZNF652, ZNF785, ZNRF1, ZUP1, ZYX
Column: tp201112x2.xls-FoldChange-Gene_Symbol
Caption: Click here for additional data file

Paper: PMC3309465
